Paper: PMC5979269
Gene lists read by software from the paper's tables and supplementary files (Rummagene). Names were converted to human gene symbols, whatever the organism studied; row order is not kept.

Column: v1.xml-TABLE_1-Enzyme
Genes (7): CYP1A1 CYP1A2 CYP2B6 CYP2C9 CYP2D6 CYP2E1 CYP3A4

Column: v1.xml-TABLE_2-Enzyme
Genes (7): SULT1A1 UGT1A1 UGT1A4 UGT1A6 UGT1A9 UGT2B4 UGT2B7

Column: v1.xml-Table_4-DrugTransporter
Genes (6): ABCC4 ABCG2 SLC22A8 SLCO1B1 SLCO1B3 SLCO2B1
